Paper: PMC11966802
Source: Rummagene, which extracts columns of genes from supplementary tables. Genes are given as human symbols even where the study used another organism, and not in the table's order.

Column: 12967_2025_Article_6217.nxml-Table_2-Regulator
Genes (7): TRDMT1 TET2 DNMT1 YBX1 ALYREF NSUN2 NSUN6

Column: 12967_2025_Article_6217.nxml-Table_2-Target
Genes (8): TRDMT1 CHD3 NDRG1 EGFR YAP1 QSOX1 GRB2 SIAH1
